Source: Rummagene, which extracts columns of genes from supplementary tables. Genes are given as human symbols even where the study used another organism, and not in the table's order.

Genes (5): CETP, PCSK9, APOC3, LPL, APOB
Column: Table1.xlsx-Table_S4-Table_S3_The_detail_of_instrumental_variable_corresponding_to_drug_target; Table1.xlsx-Table_S6-Table_S6_The_effect_of_drug_targets_on_outcomes

Paper: PMC11347345
